Source: Rummagene, which extracts columns of genes from supplementary tables. Genes are given as human symbols even where the study used another organism, and not in the table's order.

Genes (15): BCOR, DNMT3A, ETV6, FAS, JAK3, KLHL6, KMT2D, MYD88, NF1, NOTCH1, NOTCH2, PDGFRB, SPEN, TET2, TNFRSF14
Column: 13000_2024_Article_1525.nxml-Table_2-Gene

Genes (14): APC, ARID1A, ARID2, ATM, BCORL1, CIITA, EP300, FAT1, ITPKB, KMT2A, KMT2C, MTOR, SETD2, TNFAIP3
Column: 13000_2024_Article_1525.nxml-Table_2-Mutations_or_not_1

Paper: PMC11270975
